Paper: PMC8261504 (part 116 of 183)
Source: Rummagene, which extracts columns of genes from supplementary tables. Genes are given as human symbols even where the study used another organism, and not in the table's order.

Column: ADVS-8-2101458-s006.xlsx-S_Table_8_1_TCGA-Unnamed_95
Caption: Supporting Table 8.1  Click here for additional data file
Genes (1213): ABAT, ABCB1, ABCC3, ABCC8, ACOT1, ACOT11, ACP5, ACSL4, ACTA1, ACTL6B, ACTN1, ADAMTS1, ADAMTS5, ADCY9, ADD3, ADGRG6, ADORA1, ADRA2A, ADRA2C, ADRB3, AGPAT5, AGTR2, AHDC1, AHNAK2, AKAP12, AKAP4, AKR1B10, AKR1C1, AKR7A2, AKT1, ALAS1, ALDH3B2, ALDH4A1, ALDOC, AMPD2, AMT, AMZ1, ANGPT2, ANK2, ANKH, ANKRD44, ANP32A, ANP32B, APEX1, APOBEC3G, APOD, APP, AREL1, ARF4, ARHGAP35, ARHGEF11, ARID1B, ARID3A, ARID5A, ARID5B, ARL4A, ARL5B, ARPC1A, ARPC5, ARSF, ARSI, ASF1B, ASL, ATM, ATP1B4, ATP6V0A1, ATP6V0A2, ATP9A, ATXN1L, AURKA, AURKAIP1, AZIN1, BAD, BAIAP2, BAMBI, BASP1, BATF3, BCAP31, BCL2A1, BEST4, BMAL1, BMP6, BMP7, BNIP2, BNIP3, BPTF, BRINP3, BST2, BTG1, BUB3, C1QTNF12, C2orf76, C6orf141, C9orf40, CA1, CA12, CAB39L, CACNA1A, CACNA1F, CACYBP, CADM4, CALB2, CALHM2, CALM2, CAMKK2, CAMSAP2, CAPN5, CAPZA2, CARD10, CASP1, CASP2, CASP3, CASP8, CAVIN1, CBFA2T3, CBFB, CBLB, CCDC51, CCDC69, CCDC85B, CCDC88B, CCDC91, CCL1, CCL2, CCL3L3, CCL5, CCL7, CCN2, CCNA1, CCNA2, CCNB1, CCNB3, CCND2, CCND3, CCNE2, CCNG2, CCNL1, CCPG1, CCR3, CCR5, CCT4, CD151, CD1A, CD1E, CD2AP, CD300A, CD33, CD3D, CD44, CD47, CD48, CD6, CD7, CD81, CD83, CD84, CDC25A, CDC25B, CDC27, CDC42, CDCP1, CDK1, CDK5RAP1, CDK6, CDK7, CDKN1A, CDKN1C, CDS1, CDYL, CEACAM6, CEBPB, CEBPD, CELF2, CEMIP2, CENPA, CENPN, CENPU, CERT1, CETN3, CFAP251, CFD, CFH, CFLAR, CGA, CHAF1B, CHCHD3, CHCHD5, CHD1, CHI3L1, CHMP1B, CHN1, CHST10, CHST2, CHTF18, CIRBP, CIRSR, CISH, CKS2, CLASP1, CLPTM1L, CLPX, CLTC, CMBL, CMTM3, CNBP, CNIH2, CNST, CNTN3, CNTNAP1, COA1, COCH, COL21A1, COL2A1, COL4A5, COL8A2, CORO1A, COX10, CPEB1, CPS1, CRADD, CRIM1, CRISP3, CROT, CRYAB, CRYBB2, CSNK1G2, CSTF1, CTH, CTSB, CTSF, CTSL, CUEDC2, CUL7, CXCL1, CXCL2, CXCL6, CXCL8, CXCL9, CYB5D2, CYP24A1, CYP26A1, CYP26C1, DAB2, DACH1, DBF4, DBP, DCAF15, DCAKD, DCHS1, DCTN5, DDAH1, DDX11, DDX18, DDX3X, DDX46, DEFA6, DENND5A, DENND6B, DESI1, DGAT1, DGAT2, DGKH, DHCR7, DHX8, DIRAS2, DMBX1, DMTF1, DMXL1, DNAJB4, DNASE1L3, DNASE2, DNMT1, DOCK4, DOK1, DONSON, DPEP1, DPF3, DPM1, DPT, DPYS, DROSHA, DSP, DST, DUS1L, DUSP1, DUSP10, DUSP6, DUT, DYNC2I1, DYNLL2, E2F7, E4F1, EBF1, EBNA1BP2, EBP, ECH1, ECHDC2, EDAR, EDDM3A, EDN1, EDN3, EDNRA, EDNRB, EEF1AKMT2, EEF1D, EFHD2, EGFR, EGR1, EGR2, EHD1, EIF3G, EIF4A1, EIF4E, EIF5, ELOVL2, EMC2, EML2, EML3, EMP3, ENO1, ENO2, ENOPH1, ENOX1, ENPP1, ENTPD6, EOMES, EPAS1, EPHA4, EPHB2, EPOR, EPS15L1, ERAP1, ERBB2, ERO1A, ESR1, ESR2, ESRP1, ESRP2, ESYT1, EXOSC4, EXTL2, F3, FAAH, FAM149A, FAM181A, FAM3B, FAM76B, FAM89B, FANCM, FBN1, FBN2, FBXO22, FBXO3, FBXO32, FBXO5, FCGR2B, FCGR3A, FCN3, FDXR, FEM1A, FEM1C, FFAR2, FGB, FGD6, FGF2, FGFR1, FGGY, FGR, FKBP1A, FLNA, FLYWCH2, FMO5, FMOD, FMR1, FNBP1L, FNDC3A, FOSB, FOXD4L1, FOXJ1, FOXO1, FOXP3, FRMPD1, FSHB, FTL, FUBP3, FXYD1, FZD4, FZD7, G0S2, GAB1, GABARAP, GABARAPL1, GABRA4, GANAB, GAS2, GBA1, GBP1, GBP2, GCGR, GCK, GDF5, GFRA1, GJD2, GK, GLA, GLDC, GLRA1, GMFG, GNAZ, GNB1, GNG12, GNG13, GNL3, GNLY, GOLGA1, GOLGA7, GOLGA8H, GOT2, GPC6, GPHRA, GPR160, GPR3, GPRC5A, GPX4, GRHL2, GRHL3, GRIA1, GRIN2C, GRIN3B, GRINA, GSR, GSTA4, GTPBP2, GUCY1A1, GUSB, GYS1, H1-4, H2AX, H2BC12, H2BC13, H2BC14, H2BC3, H2BC5, H4C5, HBA2, HBS1L, HCAR3, HDAC2, HDAC7, HEG1, HERPUD1, HEXIM2, HGF, HHIP, HIF1AN, HIP1R, HIPK2, HK1, HLA-C, HLA-DMA, HLA-DQA1, HLA-DRA, HMG20B, HMGCS1, HMGCS2, HMGXB4, HMMR, HNRNPA2B1, HNRNPH1, HOMER3, HOPX, HOXA1, HOXC13, HPF1, HPGD, HRAS, HS3ST6, HSBP1, HSD17B1, HSD17B2, HSP90B1, HSPA4, HSPB1, HSPB8, HSPD1, HSPH1, HTATIP2, ICAM2, ICE2, ID3, IDE, IER3, IFI35, IFIT1, IFITM1, IFNA4, IFNA6, IFNAR2, IGFBP4, IGFBP5, IGFBP7, IGLL1, IKZF5, IL18RAP, IL2, IL20RB, IL21, IL23A, IL7R, ILF2, IMP4, ING4, INPP4B, INSL6, INSR, IPO4, IQCJ, IQGAP1, IRF6, IRS1, IRX1, ISCA1, ISG15, ISG20, ISL2, IST1, ITGA10, ITGA6, ITIH2, IVL, IZUMO1, JRK, JTB, JUP, KAT2B, KCNH5, KDM4B, KEAP1, KHDC4, KHK, KHSRP, KIAA1755, KIF15, KIF20A, KIF2A, KIF4B, KISS1R, KLF5, KLHDC9, KLHL27, KLHL5, KLHL9, KLK1, KPNA1, KRT18, KRT72, KRT8, KRT83, KYNU, LAD1, LAMA4, LAMC2, LAMP2, LAP3, LDOC1, LENG8, LGALS1, LGR4, LHB, LHFPL2, LIMK1, LIN7A, LIPC, LIPG, LIPH, LITAF, LMNB1, LMNB2, LMO7, LMOD1, LNX2, LONP1, LOX, LPAR2, LPIN2, LPL, LRG1, LRMDA, LRRC4B, LRRC8C, LSP1, LXN, LYAR, LYPD3, LYPLA2, MAB21L3, MACF1, MACIR, MACO1, MACROH2A1, MAD2L1, MAGEA12, MAGI2, MAP2K2, MAP2K7, MAP3K2, MAP3K3, MAP4K1, MAP6, MAPK11, MAPK14, MAPT, MATN1, MAU2, MBD3L2, MBL2, MBNL1, MC2R, MCL1, MCM10, MCM3, MCM6, ME1, MED21, MED25, MEF2A, MELK, MELTF, MERTK, MFAP5, MFF, MGAT3, MGLL, MGP, MIB1, MLLT11, MLNR, MLST8, MMP13, MMP14, MMP2, MMP25, MMP9, MMUT, MPDZ, MPL, MPPED2, MREG, MRPL10, MRPL2, MRPL46, MRPL50, MRPS16, MRPS22, MRPS33, MT1HL1, MTOR, MTREX, MVB12B, MYB, MYBL2, MYC, MYCL, MYCN, MYH10, MYL12A, MYO5C, MYOF, MYOG, MZF1, NAA25, NAA30, NACC2, NAMPT, NCBP1, NCOA3, NDFIP1, NDRG1, NDUFB1, NDUFS6, NDUFS8, NEDD4L, NET1, NEURL1B, NFATC1, NFIC, NFIL3, NFKB2, NFYA, NHERF1, NKAIN4, NLE1, NNAT, NOB1, NOC4L, NONO, NPEPPS, NPPB, NPW, NQO1, NR1H3, NR4A3, NRAS, NRP1, NRP2, NSD1, NSF, NSMF, NT5DC2, NT5E, NTRK3, NTS, NUDCD2, NUP133, NUP205, NUP85, OAS3, OGA, OGDHL, OLFM1, OLFML1, OLFML3, OPRPN, OR3A1, OR5M3, ORC4, OSBP2, OSMR, OTUD7A, PADI2, PAICS, PALMD, PAM, PARD6A, PARP12, PATZ1, PBLD, PC, PCDH7, PCF11, PCGF1, PCNA, PCP4L1, PCSK6, PCTP, PDCD4, PDCD6, PDE3B, PDE4D, PDE4DIP, PDGFB, PDGFRA, PDS5A, PDZK1IP1, PDZRN4, PEA15, PER2, PEX11B, PF4, PFKP, PGA3, PGF, PGM5, PGPEP1, PGRMC1, PHLDA3, PIAS2, PIEZO1, PIK3CA, PIK3CD, PIK3CG, PITPNB, PITX1, PKIA, PKIB, PKN2, PLA1A, PLCB1, PLD3, PLEKHO2, PLG, PLK2, PLPP3, PLS1, PLVAP, PLXNB2, PNISR, PNN, PODXL, POLD2, POLD3, POLE2, POLR2B, POLR2F, POLR2J, POSTN, POU2AF1, PPID, PPIP5K2, PPM1A, PPP1CA, PPP1R10, PPP2R1B, PPP2R2A, PPP2R3B, PPP2R5C, PPP3CA, PRC1, PRDM1, PRDX3, PRDX4, PRDX5, PRKACB, PRKAG1, PRKAG2, PRKAR2A, PRKAR2B, PRKCE, PRKG2, PRMT1, PRNP, PROK2, PROZ, PRPF19, PRR5, PRSS12, PRSS23, PRSS3, PRTN3, PSAT1, PSEN1, PSMA2, PSMB10, PSMC6, PSMD12, PSMD14, PSMD6, PSMD9, PSME3, PSME4, PSPC1, PTBP2, PTGER4, PTGFR, PTK2B, PTMA, PTPN6, PTPRC, PTPRD, PTTG1, PURB, PWWP3B, QDPR, QSOX1, RAB10, RAB1A, RAB7A, RAB9A, RABEP2, RABGGTB, RAC1, RAD23A, RAD51AP1, RAD54L, RAG1, RAI14, RALGAPB, RALGDS, RAMP2, RASSF5, RB1, RBM14, RBM7, RBMS1, RCOR3, RECQL, REEP5, REPIN1, RETREG1, RFC2, RFC3, RFFL, RFLNA, RGS20, RGS3, RHOA, RHOH, RILPL1, RIMKLA, RIPK2, RMP64, RNASE9, RND1, RND3, RNF19B, RNF44, ROCK2, ROMO1, RPA1, RPA2, RPH3AL, RPL18, RPL24, RPL27A, RPLP2, RPS15, RPS24, RPS5, RPS9, RSPO2, RUBCNL, RUNDC3B, RUNX2, RUNX3, RUVBL2, RYK, S100A14, S100B, SAMD12, SAMD4A, SAMHD1, SARAF, SART3, SAT1, SATB1, SCCPDH, SCD, SCGB3A1, SDF2, SDHB, SEC23B, SEC24D, SECTM1, SERGEF, SERPINA6, SERPINA9, SERPINB10, SERPINB4, SFN, SFPQ, SFT2D3, SFXN3, SGCB, SGPL1, SGPP1, SGSM2, SH2D5, SH3GL3, SHKBP1, SHOC2, SHROOM2, SIGIRR, SIK3, SINHCAF, SKP1, SLAMF6, SLAMF7, SLBP, SLC12A2, SLC14A2, SLC15A2, SLC18A2, SLC19A1, SLC1A3, SLC22A1, SLC25A13, SLC25A15, SLC25A16, SLC25A5, SLC26A7, SLC30A7, SLC31A2, SLC44A4, SLC4A3, SLC6A11, SLC6A19, SLC7A5, SLC8B1, SLCO2B1, SMAD1, SMAD3, SMARCA4, SMARCA5, SMARCD3, SMC2, SMC3, SMC4, SMG8, SMIM15, SMN1, SMOC2, SMPD4, SMURF1, SMYD1, SNAI2, SNAPC3, SNRPB, SNRPD3, SNTB2, SNX3, SORBS2, SORL1, SOS1, SOX10, SOX11, SOX4, SP110, SPAG4, SPAG5, SPARC, SPECC1, SPEF1, SPOCK2, SQLE, SREK1IP1, SRP72, SRRT, SRSF4, SRSF6, SSBP1, SST, SSX4, ST14, ST6GALNAC2, ST8SIA4, STAM, STARD3, STAT1, STAT5A, STAT5B, STK24, STK38L, STMN1, STRN, STX1B, STXBP3, SUB1, SULT1C2, SULT1E1, SUMO1, SUMO4, SUPT4H1, SUSD2, SWAP70, SYBU, SYCP2, SYNGR2, SYNPO2L, SYT11, TACSTD2, TAF1, TAF11, TAF12, TAF4, TAF6L, TALDO1, TAOK3, TAP1, TARDBP, TBC1D25, TBP, TBX20, TBX3, TBX6, TCF7, TCTN1, TDG, TENT5A, TERF2, TES, TFAP2A, TFAP2B, TFB1M, TFCP2L1, TGFB1, TGFBR1, TGFBR3, TGIF1, THBD, THBS2, THBS3, THBS4, THEM4, TIMP3, TINF2, TJP2, TK1, TLE4, TLE5, TLN2, TLR2, TM4SF18, TMA16, TMCO4, TMED10, TMEM14A, TMEM164, TMEM200C, TMEM255A, TMEM268, TMEM35A, TMEM37, TMPO, TMPRSS2, TNFRSF11B, TNNC1, TNRC6B, TNS2, TNS3, TOM1L1, TOMM20, TP53I3, TPBG, TPM3, TPR, TPX2, TRAF3, TRAF5, TRIB3, TRIM2, TRIM22, TRIM27, TRIM32, TRIM37, TRNT1, TRPC1, TSC2, TSC22D2, TSFM, TSNAX, TSSK2, TST, TTC3, TTC9B, TTLL4, TUBA1A, TUBA4A, TUBB3, TUBE1, TUFT1, TXN, TXNIP, U2AF1, UBALD2, UBB, UBE2C, UBE2D1, UBE2L3, UBE2R2, UBE2V2, UBL3, UBP1, UBR4, UBR5, UEVLD, UGT2B15, UHMK1, UHRF1, UHRF2, UNC119B, UNC13B, UPP1, UQCRB, USP1, USP44, USP5, UTP14A, VAV2, VCAN, VEZF1, VKORC1L1, VLDLR, VMA12, VOPP1, VPS25, VPS37C, WAS, WASHC3, WDR75, WDR81, WIPF2, WNT10B, WNT6, WWP2, XRCC6, YME1L1, YOD1, YPEL2, YRDC, YWHAB, ZBTB17, ZBTB45, ZBTB6, ZDHHC14, ZER1, ZFHX3, ZHX2, ZMYND8, ZNF146, ZNF165, ZNF189, ZNF22, ZNF224, ZNF24, ZNF266, ZNF324, ZNF347, ZNF385A, ZNF43, ZNF529, ZNF57, ZNF672, ZSWIM6

Column: ADVS-8-2101458-s006.xlsx-S_Table_8_1_TCGA-Unnamed_96
Caption: Supporting Table 8.1  Click here for additional data file
Genes (1190): ABCC1, ABCC3, ABTB3, ACAA2, ACADM, ACAP2, ACAT1, ACCS, ACD, ACKR3, ACLY, ACO2, ACOX1, ACP1, ACSL4, ACSM2B, ACTA2, ACTN4, ACTR3B, ACVR1, ADCY1, ADCY7, ADGRA3, ADGRL1, ADHFE1, ADISSP, ADM, AFAP1, AGFG2, AGPS, AGR2, AIP, AJUBA, AK1, AK4, AKAP12, AKR1A1, AKT1, ALCAM, ALDH1A1, ALDH1A2, ALDOA, ALK, ALMS1, ANGEL2, ANKRD12, ANKRD63, ANP32E, ANXA2, ANXA8L1, AP1S1, AP2B1, AP2S1, APCDD1, APLP2, APOBEC3G, ARF4, ARHGAP4, ARHGDIB, ARHGEF17, ARID5A, ARL3, ARL4D, ARL8B, ARMCX2, ASAH1, ASH2L, ASPM, ATF1, ATF3, ATF4, ATM, ATP11B, ATP5ME, ATP5MJ, ATP6V0D1, ATP6V0E2, ATP9A, ATRAID, ATXN1, AVPI1, B3GALNT1, BACH1, BANF1, BANP, BAP1, BARD1, BCAM, BCL2L2, BECN1, BLOC1S4, BMAL1, BMAL2, BMI1, BMP1, BNIP3, BORCS6, BPGM, BTF3, BTG1, BTG2, BTG3, C12orf57, C14orf132, C14orf93, C1S, C2, CA13, CABLES2, CACHD1, CACNA1A, CACNA1S, CACNG4, CALM3, CALML3, CALML4, CAMK2B, CAMK4, CAPG, CAPN7, CARD6, CASP3, CASP8AP2, CASP9, CAVIN3, CBX5, CBX6, CBX8, CCDC138, CCDC14, CCDC9, CCL2, CCL8, CCND2, CCNE1, CCNG2, CCNH, CCNL2, CCNO, CCR4, CCR6, CCT4, CCT5, CCT6A, CD1A, CD302, CD47, CD52, CD55, CD79B, CD80, CDAN1, CDC16, CDC20, CDC25A, CDC25C, CDC42, CDC42SE1, CDC6, CDH3, CDK17, CDK5RAP3, CDS2, CDYL2, CELF2, CELSR2, CEMIP, CEMIP2, CENPA, CENPL, CENPM, CENPO, CENPV, CEP126, CEP15, CFAP65, CHD1, CHDH, CHEK1, CHI3L1, CHN2, CHPF2, CHST11, CHST15, CIAO2A, CISH, CKAP4, CKAP5, CKLF, CLASRP, CLDN1, CLDN5, CLEC2B, CLPTM1L, CLTA, CMAS, CMBL, CNIH1, CNN3, CNTRL, COCH, COL18A1, COL1A2, COL25A1, COL27A1, COL4A1, COL4A5, COL6A6, COMMD3, COPS5, COQ8A, CORO2B, COX4I1, COX6A1, COX7A2, CPT1A, CRABP1, CRABP2, CREB5, CREBRF, CRHBP, CRIM1, CRTAP, CRYAB, CSF1, CSF2, CSNK1A1L, CSTF2T, CTDSPL, CTRB1, CTSD, CTSG, CTSO, CTXN1, CX3CL1, CXCL10, CXCL8, CXCR4, CYB5D2, CYP17A1, CYP1B1, CYP26B1, CYP2S1, CYRIA, CYTIP, CZIB, DAB2, DCBLD2, DCK, DCX, DDAH2, DDB1, DDX20, DDX39A, DEFB1, DEK, DENND2B, DENND2D, DES, DHCR24, DHFR, DHRS2, DHX15, DHX33, DIP2B, DIPK1A, DLX6, DMRT3, DNAAF2, DNAJB4, DNAJB9, DNAL1, DNMT1, DOCK4, DOK1, DPH2, DPYD, DRD5, DTL, DTWD1, DUS1L, DUSP1, DUSP4, DUT, DYRK2, E2F1, E2F3, E2F8, EBAG9, EBI3, EBP, ECM1, EDIL3, EDN1, EDN3, EDNRB, EEF1G, EFEMP2, EFNA1, EFNA4, EFR3A, EFS, EGR1, EIF3H, EIF3J, EIF5A, ELANE, ELAVL2, ELK3, ELN, ELOVL7, EMC8, EMP1, ENC1, ENO2, ENOX1, ENPEP, EPB41L1, EPC2, EPHX2, EPO, EPOP, EPS8, EPS8L2, ERBB3, ERFE, ERICH6, ERO1B, ERRFI1, ESRRA, ETFDH, ETNPPL, ETS2, ETV4, ETV5, EVL, EWSR1, EXOC6B, EXOSC9, EXPH5, EXT2, EYA1, EYA4, FAM135A, FAM161A, FAM169A, FAM171B, FAM20B, FARSB, FBP1, FBXL14, FBXL5, FBXO11, FBXO5, FBXW7, FDX1, FFAR1, FGD6, FGF7, FGFR1, FGFR1OP2, FGFR2, FHL2, FIMP1, FJX1, FKBP1B, FLNA, FLNB, FMO3, FOXD1, FOXG1, FPGS, FSHR, FUCA1, FUOM, FYN, FZD3, FZD7, FZD8, G3BP1, GABRA1, GABRR2, GADD45A, GADD45G, GALNT10, GALNT3, GAPVD1, GASK1B, GATA3, GATA6, GATAD2A, GATD3, GBP3, GCSH, GFPT2, GGH, GHR, GJA1, GJA5, GLS2, GLT8D2, GNAL, GNLY, GOT1, GPA33, GPR146, GPR17, GPR18, GPR3, GPX7, GREM1, GRHL2, GRIA2, GRIA3, GRIK2, GRIN2D, GRK5, GRN, GRP, GSR, GSTM3, GTF2B, GTSE1, GYG1, GYS2, H2AC6, H2BC15, H3C7, H4C13, H4C4, HADHB, HAT1, HBP1, HEXB, HGFAC, HK2, HLA-B, HLA-DQA1, HLA-DRA, HLA-DRB1, HLA-F, HLTF, HMG20B, HMGA2, HMGCR, HMOX1, HMOX2, HNRNPA2B1, HNRNPUL1, HOXA10, HPCA, HRAS, HRG, HSDL2, HSF1, HSP90AA1, HSPA14, HSPA1A, HSPA5, HSPA6, HSPA8, HSPD1, HSPE1, HSPH1, HUWE1, HYAL1, ICA1, ICAM1, ID3, IDH2, IFI30, IFI44, IFITM3, IFNA21, IFNA5, IFNA7, IFNGR1, IGFBP2, IGFBP3, IGSF10, IKBKG, IL1A, IL1B, IL1RAP, IL1RN, IL20RA, IL36R, IL4R, IMPDH2, INHBC, INSIG1, IQGAP1, IQGAP2, IRF9, IRS2, IST1, ITCH, ITGA9, ITM2A, ITM2B, ITPR1, JAK2, JAM2, JAM3, JDP2, JMY, JUP, KAT2B, KAT6A, KCNA1, KCNG1, KCNMA1, KCNQ5, KCTD1, KHDRBS3, KIDINS220, KIF20A, KIF23, KIF2B, KIF2C, KIF4A, KIF5B, KLB, KLF2, KLF8, KLHL24, KLK15, KLKB1, KMT2C, KPNB1, KRABD3, KRT10, KRT15, KRT23, KRT5, KRT80, KXD1, LACTB2, LAMA5, LBP, LECT2, LEMD2, LIF, LIFR, LIMK1, LIN9, LITAF, LLGL1, LMNB1, LPIN2, LRATD2, LRPPRC, LRR1, LRRC37A3, LRRC58, LRRC8B, LSM1, LSM5, LTA, LTF, LYPD2, LYPD3, LYVE1, LYZ, MACIR, MACROD2, MAD2L2, MAFF, MAGEA3, MAGED2, MAN1A2, MANSC1, MAP1B, MAP2, MAP2K1, MAP2K5, MAP2K6, MAP3K13, MAP3K19, MAP3K9, MAP4K1, MAP7, MAP7D3, MAPK1, MAPK3, MAPKAP1, MAPKAPK2, MASP2, MAST4, MAT1A, MATN3, MBTPS1, MC1R, MCL1, MCM10, MCM3, MDH1, MDM4, MECP2, MED14, MED29, MEF2A, MEIS1, MESD, MEST, MET, METRN, METTL1, METTL15, METTL4, MGAT2, MGAT5, MIA, MICAL2, MICB, MIPEP, MIS12, MKI67, MLH3, MLLT10, MMP2, MMP3, MMP7, MOSPD3, MOXD1, MPHOSPH9, MRPS11, MRPS5, MRTO4, MSANTD2, MSC, MSH2, MSH4, MSRA, MSX2, MT1X, MTCH1, MTF2, MTSS1, MTX3, MUC1, MUC15, MUC5AC, MVP, MYB, MYBPC2, MYEF2, MYH10, MYO1F, MYO5A, MYOT, NAA40, NAMPT, NAP1L2, NAT1, NBR1, NCAM1, NCAPG, NCF2, NCLN, NCOA1, NCOA3, NCOA7, NDC80, NDRG1, NDUFA7, NDUFB8, NDUFV2, NEB, NECAB1, NECTIN1, NELL2, NFAT5, NFATC2IP, NFE2, NFE2L2, NFIL3, NFX1, NGEF, NHP2, NKG7, NKTR, NLRC3, NLRP1, NNAT, NOCT, NOLC1, NOP56, NPTXR, NR4A1, NRAS, NSDHL, NTRK1, NTRK2, NUDT1, NUDT21, NUMB, NUP98, OCA2, OPCML, OPN3, OPRL1, OR2A4, OR2AT4, OR5M8, OSBP, OVOL2, P2RX2, P2RY13, P4HA2, PAGE2B, PAIP1, PAOX, PAPOLA, PAPPA, PAXIP1, PBX1, PBXIP1, PCDH9, PCDHB7, PCK2, PCLAF, PCMTD2, PCNA, PCSK9, PDCD1, PDCD11, PDCD4, PDCD6IP, PDE4B, PDGFC, PDGFRA, PDIA3, PDPN, PDZD7, PECAM1, PEG3, PF4, PFKM, PGM3, PGRMC2, PHKA1, PHLDA1, PHLPP1, PIK3CA, PIK3CB, PIK3R4, PIM1, PIR, PKDCC, PKHD1, PKM, PKP1, PLA2G12A, PLA2G1B, PLA2G4A, PLA2R1, PLAAT4, PLAGL2, PLAUR, PLCB3, PLCE1, PLCG1, PLEKHA1, PLIN2, PLN, PLOD1, PLP1, PLSCR3, PMAIP1, PMS2, PODXL, POLD1, POLE, POLK, POLR1D, POLR2G, POLR2K, POLR2L, POMP, POU3F4, PPA2, PPFIA1, PPL, PPM1D, PPM1F, PPM1M, PPP1R1A, PPP1R7, PPP2R2A, PPP2R5B, PPP2R5D, PRB3, PRC1, PRDM4, PRDX4, PRIM2, PRKACA, PRKACG, PRKAR1B, PRKAR2B, PRKCA, PRKCB, PRKCD, PRKCG, PRKCI, PRKD3, PRPF3, PRPS2, PRR32, PRTFDC1, PSD3, PSG7, PSIP1, PSMA1, PSMA3, PSMB2, PSMC1, PSMC2, PSMD1, PSMD10, PSMD11, PSMD13, PSMF1, PSMG1, PTDSS1, PTEN, PTK2, PTP4A1, PTPN21, PTPN4, PTPRC, PTPRS, PVR, PYGM, RAB12, RAB22A, RAB27A, RAB38, RAD23B, RAF1, RALB, RAMP3, RAP2B, RARRES2, RASGRP3, RASL12, RASSF2, RBM14, RBM38, RBMXL2, RBPJL, RCAN1, RDH11, RECQL, REEP5, RELA, REN, RENBP, RERE, REST, RETREG1, RETREG3, RETSAT, RFC4, RFFL, RGMB, RGS16, RGS19, RHBDD1, RHBDF2, RHEB, RHOB, RHOH, RIOX1, RMI2, RNASE4, RNASEH2B, RND3, RNF167, RNF181, RNH1, RO60, RPA2, RPA3, RPL10A, RPL13, RPL26, RPL28, RPL35, RPL9, RPS10, RPS15A, RPS18, RPS2, RPS28, RPS6, RPS6KA5, RRBP1, RSL24D1, RSPO3, RSRP1, RSU1, RTL8A, RTN4R, SAA4, SACK1E, SAFB2, SALL1, SALL2, SAMHD1, SATB1, SAV1, SBNO2, SCCPDH, SCUBE2, SDC1, SDC2, SDHC, SECTM1, SELENOT, SEMA3C, SEMA3G, SERINC3, SERPINA1, SERPINA5, SERPINA6, SERPINI1, SESN1, SET, SETD9, SETX, SF1, SF3B1, SF3B6, SFPQ, SFRP1, SGCD, SGK1, SH3BGRL, SH3GL3, SHC1, SHCBP1, SHMT2, SHOX2, SIDT2, SIK3, SIN3B, SIX2, SKAP1, SKP1, SLC12A3, SLC12A4, SLC16A5, SLC19A3, SLC22A3, SLC25A10, SLC25A16, SLC25A28, SLC25A31, SLC25A51, SLC25A6, SLC2A3, SLC35D1, SLC35D3, SLC38A5, SLC39A11, SLC41A2, SLC43A3, SLC49A4, SLC5A3, SLC6A9, SLC7A5, SLC9D1, SLCO2B1, SLCO4A1, SLCO5A1, SLIT2, SLPI, SMAD1, SMAD3, SMAD4, SMAD6, SMAP2, SMARCA1, SMARCA4, SMC4, SMPD4, SMTNL1, SMYD5, SNN, SNRPA1, SNTB1, SNX6, SOD2, SON, SORBS1, SORL1, SOS2, SOX4, SOX9, SP100, SP110, SP140, SPATA17, SPDYE3, SPESP1, SPOCK1, SPON1, SPOP, SPP1, SPRED1, SRC, SRSF10, SRSF4, SRSF7, SSUH2, ST13, ST3GAL1, ST8SIA1, STARD8, STAT3, STC1, STK32B, STK38, STOM, SUPT16H, SVEP1, SVIL, SYCE2, SYK, SYNC, SYNE1, SYT2, SZRD1, TAB3, TACO1, TACSTD2, TAF12, TAF4B, TAFA4, TALDO1, TAMALIN, TAOK1, TAP1, TARDBP, TATDN2, TBL1X, TCF25, TCF4, TCF7L2, TCFL5, TEDC1, TEFM, TENM2, TERT, TEX14, TFAP2A, TFAP2B, TFPI, TFPI2, TFRC, TGFB3, TGOLN2, THBD, THBS2, THBS4, THOC2, THRAP3, THSD4, THUMPD1, TICAM2, TIGAR, TLR2, TM2D2, TM4SF1, TMC6, TMED1, TMED2, TMEM106C, TMEM108, TMEM140, TMEM154, TMEM18, TMEM26, TMEM33, TMEM41B, TMEM45A, TMEM59, TMEM97, TMPO, TMSB10, TMSB4X, TMX3, TNC, TNFRSF11A, TNFRSF18, TNFSF13, TOB1, TOMM40, TOPBP1, TOR1A, TOR1AIP1, TOR3A, TP53, TPBG, TPD52, TPM2, TPST1, TRADD, TRAF4, TRAF6, TRAM1, TREX1, TRG, TRIM38, TRIM58, TRIQK, TROAP, TRRAP, TSC2, TSHZ3, TSPAN6, TSPYL2, TTI2, TTK, TUBA8, TUBB1, TXNDC5, TYMP, TYRO3, UBA3, UBA52, UBA6, UBALD1, UBAP2, UBB, UBFD1, UBXN8, ULK1, UPP1, UQCRB, UQCRC1, UQCRHL, URI1, USF2, USP10, USP15, USP2, USP28, USP7, VAMP2, VANGL2, VASP, VBP1, VDAC1, VDAC3, VGLL4, VIPR1, VLDLR, VNN1, VRK1, VSNL1, VSTM1, VSTM2A, WFIKKN2, WNT3, WNT7A, WRAP73, WSB2, WWC1, YPEL3, ZBTB18, ZBTB20, ZBTB21, ZC3H6, ZC3H7A, ZDHHC5, ZFAND6, ZFC3H1, ZFYVE16, ZNF175, ZNF217, ZNF395, ZNF536, ZNF593, ZNF606, ZNF638, ZNF703, ZNF827

Column: ADVS-8-2101458-s006.xlsx-S_Table_8_1_TCGA-Unnamed_97
Caption: Supporting Table 8.1  Click here for additional data file
Genes (1172): A1CF, AAR2, ABAT, ABCA4, ABCC2, ABCF2, ABHD13, ABHD6, ACADSB, ACAP2, ACHE, ACP5, ACSBG1, ACTA2, ACTB, ACTN4, ADA, ADAM12, ADAMTS16, ADAT1, ADCY4, ADCY7, ADGRE1, ADGRF1, ADH5, ADIPOQ, ADIRF, AFAP1, AGT, AHCY, AHI1, AHR, AHSA1, AIMP1, AK3, AKR1C1, AKR1C2, AKR1D1, AKR7A2, AKT2, ALG14, AMOTL2, AMPD2, ANAPC2, ANK1, ANXA11, ANXA2, ANXA7, AP2S1, AP3D1, APAF1, APC2, APH1B, APOC1, APOC2, AQP10, ARFGAP1, ARG1, ARHGAP6, ARHGDIA, ARHGEF10, ARHGEF17, ARHGEF18, ARL15, ARL8B, ARMCX2, ARRB2, ASIC2, ASPRV1, ASS1, ASTN2, ATG7, ATN1, ATP11B, ATP6V0B, ATP6V1B2, ATP9A, ATPSCKMT, ATRN, ATXN1, AUH, AURKA, AXIN2, AXL, B4GALT1, B9D1, BAALC, BABAM2, BAD, BAG1, BAZ1A, BBOX1, BBX, BCAN, BCL2, BCL2L1, BCL2L14, BCL6, BCL6B, BCL9, BIK, BIRC2, BMAL2, BMERB1, BMP2, BMP7, BNIP3, BNIP3L, BPHL, BST2, BTC, BTG1, BTG3, BUB1B, BUB3, C1QA, C1QBP, C1QTNF4, C1orf50, C2CD5, C3orf52, C9orf78, CA4, CA8, CABP2, CACNA1S, CADM1, CALB1, CAPG, CAPN2, CAPNS1, CAPS, CAV1, CCDC85B, CCL17, CCL5, CCM2L, CCNA2, CCNB1, CCND1, CCNE2, CCNG2, CCNL2, CCR1, CCR2, CCR5, CCR7, CCR9, CCSER2, CCT4, CD1C, CD200, CD24, CD28, CD37, CD3D, CD3E, CD40, CD59, CD68, CD74, CD83, CDC25B, CDC42BPA, CDC42SE1, CDC42SE2, CDC45, CDC7, CDH2, CDK1, CDK14, CDK5, CDKN2A, CEACAM5, CEBPB, CEBPD, CEMIP, CENPE, CEP120, CEP57, CFD, CHDH, CHN1, CHRDL1, CIAO1, CIRBP, CKS1B, CKS2, CLDN1, CLDN11, CLDN2, CLDN4, CLDN5, CLEC11A, CLIC2, CLPB, CLSTN3, CMC2, CNN2, CNOT11, CNOT2, COL11A1, COL15A1, COL18A1, COL1A2, COL27A1, COL3A1, COL5A1, COL9A3, CORO1A, COTL1, COX17, COX6A2, COX7B, CPE, CPNE3, CPSF3, CPT1C, CRBN, CREBBP, CREBRF, CRLS1, CRYBB3, CSE1L, CSH1, CSK, CSMD1, CSN2, CSPP1, CST6, CSTF3, CTSH, CTSZ, CXCL10, CXCL11, CXCL13, CXCL14, CXCL6, CYP27B1, CYP2A13, CYP2C9, CYP2J2, CYP3A7, CYP4F11, CYP4F3, CYTH1, CYTIP, DAG1, DAPK1, DAPK2, DAZAP1, DDAH1, DDR1, DDX6, DEFB1, DEK, DENND11, DENND3, DENND5A, DFFA, DGCR6L, DGLUCY, DHCR24, DHX38, DIAPH3, DIP2C, DKK2, DLGAP5, DNA2, DNAAF3, DNAI1, DNASE1L2, DNMT3L, DOCK1, DPF3, DRAM1, DSCC1, DSE, DTNA, DUS1L, DUSP4, DUSP6, DYNC2H1, DYNLL1, DYRK2, DZIP1, E2F2, EAPP, ECT2, EEF1A2, EEF1B2, EEF1D, EEF1E1, EFNA3, EGFR, EGLN3, EHD1, EIF1AX, EIF2B1, EIF3B, EIF3C, EIF3F, EIF3H, EIF3I, EIF4B, EIF4EBP2, EIF4G1, EIF4G3, ELAC2, ELAPOR1, ELAVL1, ELN, ELOVL2, ELP1, EML4, ENC1, ENDOD1, ENKUR, ENPEP, ENPP5, EPAS1, EPB41L4B, EPHA5, EPHB2, EPHB4, EPS15, ERBB4, ERG, ERICH3, ESRRB, ESYT2, ETS1, ETS2, EXOG, EXOSC4, EXPH5, EYA2, F11R, F3, FABP3, FABP5, FAIM, FAM107B, FAM185A, FAM234B, FAM76B, FANCG, FARSB, FAS, FBL, FBLN1, FBRSL1, FBXL2, FBXL20, FBXO16, FBXO45, FBXO5, FCER1G, FERMT1, FERMT2, FERMT3, FFAR3, FGF18, FGG, FHOD3, FIGNL1, FKBP11, FKBP5, FKBP8, FLAD1, FLNB, FMR1, FN1, FNTB, FOXC1, FOXF2, FOXM1, FOXO3, FOXP4, FRMD4B, FUBP1, FURIN, FUT8, FYTTD1, FZD6, FZD9, GABRA5, GALNT7, GART, GAS7, GAST, GATA2, GATD3, GBF1, GCAT, GCC1, GCLM, GCN1, GDF6, GEM, GFPT2, GINS1, GLO1, GLRX, GLS, GLS2, GNG5, GNL3, GNPTAB, GOLGA4, GOSR2, GP9, GPAT4, GPC4, GPI, GPR107, GPR15, GPR18, GPR39, GPR61, GPR84, GPRC5B, GPS2, GREM2, GRHPR, GRIA3, GRIFIN, GRK4, GRK5, GRM8, GRP, GSTA2, GSTA4, GTF2H1, GTF2H4, GTPBP1, GTPBP2, GTPBP8, GTSE1, GULP1, GXYLT2, H1-2, H2AC19, H2AZ2, H2BC11, H2BC14, H4C13, H4C14, HABP4, HARS2, HAUS8, HDAC2, HEBP2, HECW2, HGH1, HID1, HIF1A, HIP1, HJV, HK3, HLA-DOA, HLA-DQA2, HLA-DRA, HLA-DRB1, HLA-DRB5, HLA-E, HMCES, HMGB2, HMOX1, HNRNPR, HNRNPU, HOMER2, HOPX, HOXD13, HPGD, HPN, HRAS, HRC, HSD17B2, HSPA5, HSPA8, HSPB1, HSPH1, HTR2C, HYKK, ICAM2, ID4, IDE, IDI1, IFITM3, IFNA6, IFNA8, IGF2R, IGSF6, IL1B, IL2RG, IL4, IL6, ILF3, INO80, INPP1, INPP4B, INPP5D, INPP5J, INSIG2, INTS8, IPO5, IPO9, IRF7, IRF8, IRX2, IRX3, ISG15, ISG20, IST1, ISYNA1, ITGA2, ITGA8, ITGB1BP1, ITGB3BP, ITGB8, ITGBL1, ITM2A, ITPKA, JAM2, JUNB, JUND, KCNK13, KDM4C, KDM5C, KDM8, KIF18B, KIF20A, KIF20B, KIF2A, KIF4A, KIT, KLF13, KLF9, KLHDC8A, KLHL38, KLK11, KPNA2, KRT13, KRT6B, KRT7, KRTCAP2, LAMA4, LAMB1, LAPTM5, LDHB, LETMD1, LFNG, LGALS3BP, LGALS9, LGALSL, LGMN, LHX2, LIG1, LIMCH1, LIPE, LIPH, LMNA, LPAR1, LPGAT1, LPL, LRIF1, LRP1, LRP6, LSM2, LURAP1L, LUZP1, LY75, LYPD6, MAB21L1, MACF1, MAP2K3, MAP3K20, MAP3K5, MAP3K6, MAP3K7, MAP7D2, MAP9, MAPK1, MAPK12, MAPK13, MAPK8IP2, MAPKAPK2, MAPRE3, MASP1, MAT2A, MATK, MBD2, MBD4, MBTD1, MC2R, MCM3, MCM4, MCM8, MCOLN3, MCPH1, MDM4, MED10, MED11, MEF2C, MEIS1, MELK, MEMO1, METAP1, MGAT3, MGAT4A, MIMS1, MKNK2, MLEC, MLF2, MLLT11, MMP13, MMP24, MMP28, MND1, MOCS1, MOSPD1, MPI, MPL, MPP7, MPZL1, MRC1, MRPL46, MRPS14, MSL2, MSX1, MT1A, MT1H, MT2A, MTUS1, MUC4, MXD4, MXI1, MYCBP2, MYCL, MYCN, MYH2, MYH7, MYNN, MYO1D, MYT1, N4BP3, NACC2, NADSYN1, NAGS, NALCN, NAP1L1, NCAM1, NCF4, NCOR1, NDC1, NDN, NDUFA10, NDUFA7, NDUFB4, NDUFS4, NDUFV3, NEDD1, NEK2, NEK3, NEK7, NELFA, NEUROG2, NFE2, NFIX, NFKBIA, NFYA, NISCH, NKX3-1, NNT, NOC3L, NOMO1, NOP58, NPAS3, NPC2, NPPB, NPY1R, NR5A2, NRDC, NRG1, NRN1, NRP2, NRXN1, NTRK2, NUDCD2, NUDT1, NUDT15, NUF2, NUPR1, OGN, OLAH, OLIG2, OPA1, OR3A2, OR4K13, OR5AR1, OR7A17, ORC3, OTUD4, OTUD6B, OXCT1, P2RY2, P4HA2, PABPN1, PADI4, PAIP1, PALLD, PALM2AKAP2, PAMR1, PAPSS1, PAQR3, PARK7, PARP9, PARVA, PAX9, PCDH9, PCK2, PCLAF, PCYT1B, PDCD4, PDE2A, PDE4C, PDE4D, PDE6B, PDE8A, PDGFA, PDGFRA, PDGFRB, PDIA5, PDLIM1, PDLIM5, PDP1, PDXP, PEG10, PELP1, PERP, PEX19, PFDN5, PFN2, PGAP6, PGF, PGK1, PGLS, PGM2L1, PHF20L1, PICK1, PIF1, PIGH, PIGU, PIK3C2A, PIK3R1, PIM2, PITX2, PJA2, PKMYT1, PLA2G10, PLA2G12B, PLAG1, PLAU, PLCB4, PLCG2, PLCXD1, PLK2, PLP1, PLS3, PLXNA2, PLXNB2, PMAIP1, PNN, PNP, POC1A, PODXL, POLA1, POLR2A, POLR2H, POLR2L, POLRMT, POR, POSTN, POU2AF1, PPFIBP1, PPIC, PPID, PPIF, PPP1CB, PPP1CC, PPP1R26, PPP1R3D, PPP2R5E, PRCP, PRDX4, PRKAA2, PRKACB, PRKAR1A, PRKCB, PRKCH, PRMT5, PROS1, PROX1, PRR5, PRRT3, PRSS23, PSMA2, PSMA4, PSMB8, PSMB9, PSMC2, PSMD11, PSMD2, PTEN, PTGER2, PTGR1, PTGS2, PTK2, PTP4A3, PTPN3, PTPN5, PTPRE, PURB, PUS7L, PYGB, R3HDM1, RAB13, RAB15, RAB18, RAB32, RAB33A, RAB3D, RABGEF1, RABGGTB, RACGAP1, RAG1, RALA, RALGAPA2, RAN, RANGRF, RAP1A, RAPGEF3, RARRES1, RASA1, RASAL2, RASGRP1, RBBP5, RBBP8, RBM14, RBM17, RBM24, RBM34, RCC2, REC8, RENBP, REPIN1, RETREG2, REV1, RFC5, RFLNB, RGS16, RHBDD2, RHEB, RICTOR, RIGI, RILPL1, RIOX2, RIPOR1, RLIG1, ROR1, RORA, RPA3, RPAIN, RPL21, RPL27, RPL29, RPL36A, RPL7, RPS11, RPS16, RPS23, RPS27A, RPS27L, RPS3, RPS5, RPS6KA1, RPS6KA2, RPS6KA6, RPS6KB1, RPS6KB2, RPS7, RTCA, RUNDC1, S100A10, S1PR1, SACK1A, SALL2, SAT1, SAXO6, SCAMP4, SCGB1A1, SCNN1A, SCP2, SCYL2, SDHD, SDK1, SEC14L1, SEC14L5, SEC23A, SEC24D, SEC61B, SEL1L3, SELENOP, SELENOT, SENP1, SEPSECS, SERHL2, SERINC3, SERPINA1, SERPINB4, SET, SFPQ, SH2B2, SH2D1A, SH3GL3, SH3GLB1, SH3YL1, SHMT1, SHOC2, SIRT2, SLAMF1, SLC11A2, SLC16A1, SLC16A5, SLC18B1, SLC19A1, SLC1A5, SLC20A1, SLC22A16, SLC22A2, SLC25A1, SLC25A17, SLC25A37, SLC25A4, SLC25A44, SLC25A46, SLC2A10, SLC31A2, SLC35A3, SLC35B1, SLC38A1, SLC38A6, SLC43A3, SLC44A3, SLC44A4, SLC6A11, SLC6A2, SLC6A8, SLC7A11, SLTM, SMAD7, SMARCA1, SMIM14, SMOX, SMPD3, SMPDL3A, SMYD2, SNRNP25, SNRNP48, SNX5, SOCS3, SOD1, SOD2, SOS1, SOX9, SP6, SPART, SPHK1, SPINT2, SPOCD1, SPOCK1, SPON2, SPRED1, SPRY4, SPTBN1, SPTLC1, SPTSSA, SPZ1, SRD5A1, SRGAP3, SRSF2, ST3GAL2, ST3GAL6, STAG2, STAMBPL1, STAT5A, STBD1, STC1, STK17B, STK4, STON2, SUCLG2, SUDS3, SWAP70, SYCP1, SYCP3, SYNE1, SYT5, SYTL2, TACSTD2, TAF1, TAF12, TAF13, TAF1A, TAF5, TAGLN, TARBP2, TASL, TASOR, TAT, TAX1BP1, TBC1D10A, TBC1D31, TBCB, TBL1XR1, TCAF1, TCEAL9, TCF21, TCF4, TCF7L2, TCOF1, TCP1, TDP1, TEAD4, TEC, TEX15, TEX30, TFAP2A, TFAP2C, TFPI2, TFRC, TGFB3, THAP4, THBS2, THBS3, TIAM1, TIE1, TIMELESS, TIMM17A, TKFC, TKT, TLCD5, TLR1, TLR2, TMEFF1, TMEFF2, TMEM139, TMEM140, TMEM176A, TMEM178A, TMEM38B, TMEM43, TMEM45B, TMEM53, TMEM97, TMSB4X, TNF, TNFAIP2, TNFAIP6, TNFSF13, TNMD, TOE1, TOM1L1, TOMM34, TPM1, TRAK2, TRAPPC1, TRAPPC3, TRAPPC6A, TRAT1, TREM1, TRIB2, TRIB3, TRPC4, TSC22D1, TSC22D3, TSPAN17, TTC39B, TTC39C, TTC9C, TTI2, TTLL4, TUBA3C, TUBB2B, TUT7, TWIST2, TXN, TXNIP, TYK2, TYMP, UBA52, UBAC2, UBE2D2, UBE2E1, UBE2K, UBE2O, UBE2Q2, UBE3A, UBR5, UCP1, UFSP2, UGDH, UGT1A1, UGT1A6, ULK2, UNC5A, UNG, UPF3A, USP1, USP15, USP2, USP30, UST, UTP4, VCAN, VCPIP1, VDR, VIM, VPS13B, VSIG4, WARS1, WDR75, WNK1, WNK4, WNT5A, WNT7B, WSB2, WWC1, WWTR1, XK, XRCC1, YBX3, YME1L1, YTHDF2, YWHAQ, ZBED3, ZBTB17, ZBTB4, ZBTB40, ZCWPW1, ZFP62, ZFTRAF1, ZIC2, ZMAT3, ZMPSTE24, ZMYND8, ZNF138, ZNF146, ZNF160, ZNF263, ZNF292, ZNF367, ZNF385B, ZNF536, ZNF611, ZNF629, ZNF770, ZNHIT3, ZSCAN5B, ZW10, ZWINT
